Paper: PMC3237432
Gene lists read by software from the paper's tables and supplementary files (Rummagene). Names were converted to human gene symbols, whatever the organism studied; row order is not kept.

Column: pone.0028561.s002.xlsx-Sheet1-Unnamed_1
Caption: investigated by array (DNA from patient OV07-3 was insufficient) for qPCR validation. Our results (**Table S2**)  Quantitative-PCR validation results of CNVs. 11 regions in 5 genes were used to determine copy number in regions identified by arrays as deviating from 2 copies. Non-concordant results are highlighted in red.(XLSX)  Click here for additional data file
Genes (5): JAK2 IFNA2 NOTCH3 TYK2 CCL2

Column: pone.0028561.s006.xlsx-Sheet1-Unnamed_0
Caption: pathway related genes in CNVs and observed trends specific to primary and metastatic tumors (**Table S6**)  Cytokine-Cytokine Receptor gene Copy Number Variations. Cytokine/Receptor genes were noted for presence in CNVs for all tumor comparisons conducted. Amplifications are colored in red and deletions in blue. The CC subfamily is especially deleted in primary but not metastatic tumors.(XLSX)  Click here for additional data file
Genes (223): PFAS IFNGR1 TGFB2 IL10 EDIL3 IL17RA IL20RA TNFRSF10D IL20RB CCR8 IL2RA CCR3 KITLG OSM CD27 IL20 IL21 TNFRSF17 ACVR2B IL13 CXCR3 CCL16 IL7R IFNA16 IL6ST IL2RG IFNL2 CCL1 LEPR AHCTF1 PPIL4 NGFR CLCF1 IFNA10 IL18RAP BMP2 TNFRSF11A TGFBR1 IFNK CCL24 CSF1 LIF EPO IL22RA1 TNFRSF19 CCL15 IL3RA BMPR1B TSLP CCL22 PDGFB IL4R TNFRSF13B IFNLR1 IL23A CSF2 TNFRSF6B VEGFC CSF2RB TNFRSF10A IFNA17 IL18R1 TNFSF13 PPIL6 CCL8 PPIL2 IL4 NBPF4 CD40LG IL7 PDGFA CCL13 TNFRSF10B CCL20 CCL17 IFNA4 CCR6 EGF EPOR PIWIL2 IL12RB1 GHR TNFRSF1A BPIFB6 CTF1 EDA TNFRSF25 CCR4 TNFRSF14 CXCL10 IFNA8 TNFSF12-TNFSF13 CCL4 CXCR5 CCL28 IL3 IFNGR2 TNFRSF9 IL9 TNFRSF10C TNFSF14 HGF CXCL12 CXCL9 IFNA1 CCL7 CX3CL1 IFNE CXCL16 CCL14 TNFRSF11B EDA2R FLT3 IL21R CXCR6 TGFBR2 PLEKHO2 IL24 IL19 NEIL2 TNFSF18 XCL2 FASLG CCL3L1 OSMR IFNA6 TNFRSF21 IL1R2 PRL FLT1 CCL5 IFNA21 LTBR IL11 IFNAR1 GH2 CCR2 YIPF4 ACVR2A IFNA13 NEIL3 IFNA5 GDF5 CCL2 CCL4L2 TNFRSF4 CLTA IL17A CCL23 IFNA2 XCR1 LIFR CCL3L3 CCR5 IFNB1 CD40 CPXCR1 TNFSF10 PIWIL4 BMP7 CCR1 CCL18 INHBA LEP VEGFD IFNL1 CCL3 CRLF2 XCL1 TNFSF9 CCL4L1 IFNA14 CCR10 CSF3 CD70 ACSF2 CXCL14 BPIFC GRXCR1 CCR9 TNFRSF18 MET NFIL3 EGFR TNFSF4 CSF3R IFNW1 IL15 IL1R1 TNFSF12 CSF2RA IL2 PDGFRA IL18 IL12A VEGFA IL15RA CXCL13 IFNL3 IL6R CXCL11 CCL11 KIT IL5 IL6 IFNAR2 IL1RAP CCL25 TIPRL PPIL3 TNFSF11 AMH CCL26 IL13RA1 IL17RB GH1 IFNA7 IL2RB BMPR1A CX3CR1 TNFRSF13C IL10RB ACSF3
